Paper: PMC13553469
Source: Rummagene, which extracts columns of genes from supplementary tables. Genes are given as human symbols even where the study used another organism, and not in the table's order.

Column: Data_Sheet_3.xls-dma_bi_genes_deg_statistics-Gene_symbol; Data_Sheet_3.xls-dma_hs_genes_deg_statistics-Gene_symbol
Genes (132): ABI3BP, ABLIM1, ACAA2, ACADS, ACO2, ACOT13, ACOT2, ACSL1, ACTBL2, ADGRB3, ADH5, ADIPOQ, AK1, AK2, ALDH3A2, ALDOA, APOO, ARF1, ARF3, ARL3, ATP2A1, ATP2A2, ATP5F1C, ATP5MG, ATP5PO, CAVIN2, CD47, CDH13, CHMP4A, CISD1, CKM, CKMT2, CMPK2, COA6, COPS7A, COQ5, COQ8A, COX5A, COX5B, COX6B1, COX6C, COXFA4, DECR1, DKC1, DST, DYNLRB1, DYNLRB2, ECH1, EIF2AK2, EIF3I, EIF4A2, EIF4G3, EML4, FERMT2, FUBP1, GNA14, GNAI2, GNAL, GNB1, GNB4, GPD2, GPI, H1-5, HBB, HBD, HIBADH, HMGA1, HP1BP3, HSPG2, IDH1, IRAG2, KPNA3, KRT14, LACTB, LGALS3, LRRC47, MDH2, MICALL2, MORC3, MXRA7, MYH6, MYL6, MYOZ2, NACA, NBN, NDUFAF2, NDUFAF7, NDUFS8, NMT1, NNMT, NNT, PABPC1, PACS1, PARVB, PCCB, PGAM2, PGAM4, PHPT1, PKM, PLGRKT, POTEE, POTEF, PPP1R13L, PRKACA, PSMA3, PSMD13, PSMD4, PUF60, RAB11B, REEP5, RMC1, RPS2, RUVBL2, SDHA, SEC24A, SEC24C, SELENBP1, SEPTIN9, SFPQ, SLC12A2, SLC25A13, SLC25A31, SRI, SRSF3, SUCLG1, TKFC, TMOD1, TNNT2, TNS1, TST, UQCRC1, VWA1
